Paper: PMC6206580
Gene lists read by software from the paper's tables and supplementary files (Rummagene). Names were converted to human gene symbols, whatever the organism studied; row order is not kept.

Column: 5804376.f1.docx-0-ACP02_Diffuse_1
Caption: Table 1: enriched hallmark gene sets for DEGs. Table 2: enriched KEGG gene sets for DEGs. Table 3: the 14 common DEGs for three GC cell lines after MYC siRNA and the gene set hallmarks they were enriched and identified in cancer-associated studies  Click here for additional data file
Genes (20): ACADSB, ATP5PB, CDKN1B, DBF4, DEPDC1, EBP, EDEM1, ERCC3, GPX3, KIF1B, NDUFS8, NFYB, NME3, RBM14, RER1, RNMT, SNRPD2, TIMELESS, TYMS, YKT6

Column: 5804376.f1.docx-1-ACP02_Diffuse_1
Genes (22): AMDHD2, ANAPC1, ATP6V0A2, CDK4, DHX16, DVL3, GNPDA1, GPI, IL6, MAP3K14, NOTCH2, PRPF18, PYGL, RNASEH2B, RNASEH2C, RPL12, RPS11, RPS15, SNRPF, SOS1, SOS2, UBE2J2
